Source: Rummagene, which extracts columns of genes from supplementary tables. Genes are given as human symbols even where the study used another organism, and not in the table's order.

Genes (58): KRT19, MYC, GAS1, SMO, SHH, SOX2, YAP1, MST1, FRZB, GSK3B, JAG2, FOXD3, IFT81, ILK, AXIN1, JAG1, MOB1B, CD47, PTPRC, NANOG, DLL3, CD44, RHOA, GLI2, PRRT2, HHIP, GLI1, DHH, HES5, SUFU, LGR5, THY1, STK3, ICAM1, NEO1, SAV1, SALL4, CD24, PTCH1, PROM1, POU5F1, LATS2, ANPEP, DLK1, DLL1, ALDH1A1, LATS1, BOC, HNF4A, MOB1A, HEY2, HES1, STK36, GLI3, CD34, KRT7, APC, DLL4
Column: ECAM2019-4738243.nxml--Primer_name
Caption: (cDNA). Quantitative PCR (qPCR) was performed to evaluate mRNA expression using the primers in **Table 1**  Sequence of the primers used in qPCRPTCHSMOGLI1GLI2GLI3SHHDHHFUGAS1CdonBOCHHHHIPSUFUMST1MST2LATS1LATS2SAV1MOB1AMOB1BYAPTAZNotch1Notch2Notch3Notch4JAG1JAG2DLL1DLL3DLL4HES1HES5NGNHey1HEY2DV1AXINAPCβ-cateninGSK3BGBPTCFFRZBc-MycPKCRHOAILKCD24CD13CD44CD90CD45ALDH1ICAM1LGR5CK7CK19CD34CD47DLK1EpCAMCD133OCT4SOX2NANOGFOXD3SALL4β-actin

Paper: PMC6612394
